Paper: PMC10176696
Source: Rummagene, which extracts columns of genes from supplementary tables. Genes are given as human symbols even where the study used another organism, and not in the table's order.

Column: 13046_2023_2694_MOESM1_ESM.docx-5-Gene_symbol
Caption: the annealed oligonucleotide sequence. The target sgRNA oligonucleotide sequence is listed in Supplementary Table **S1**  Supplementary Material 1
Genes (28): USP1 USP10 USP11 USP12 USP13 USP14 USP15 USP16 USP17L2 USP18 USP19 USP2 USP20 USP21 USP22 USP24 USP25 USP26 USP27X USP28 USP3 USP4 USP5 USP6 USP7 USP8 USP9X USP9Y

Column: 13046_2023_2694_MOESM1_ESM.docx-5-Gene_symbol_1
Caption: the annealed oligonucleotide sequence. The target sgRNA oligonucleotide sequence is listed in Supplementary Table **S1**  Supplementary Material 1
Genes (26): CYLD USP29 USP30 USP31 USP32 USP33 USP34 USP35 USP36 USP37 USP38 USP39 USP40 USP42 USP43 USP44 USP45 USP46 USP47 USP48 USP49 USP50 USP51 USP53 USP54 USPL1
